Paper: PMC12515217
Gene lists read by software from the paper's tables and supplementary files (Rummagene). Names were converted to human gene symbols, whatever the organism studied; row order is not kept.

Column: 13258_2025_Article_1664.nxml-Table_1-Sequence_type
Genes (12): CTSB, F2RL2, ID1, MUC1, NR4A2, PRDM1, RANBP1, RCC2, SCD, SLCO4C1, WNT7B, ZNF704

Column: 13258_2025_1664_MOESM2_ESM.xlsx-Sheet1-Unnamed_1
Genes (1970): AAR2, AASDHPPT, ABCA2, ABCA8, ABCB10, ABCC5, ABHD12, ABHD15, ABHD2, ABL1, ABLIM1, ACACA, ACBD5, ACBD6, ACIN1, ACLY, ACP6, ACSF3, ACSL1, ACSS1, ACTBL2, ACTC1, ACTN1, ACTR1B, ACTR2, ACVR2B, ACY1, ADAM12, ADAMTS5, ADAP2, ADAR, ADARB2, ADAT2, ADCY7, ADCY9, ADD1, ADGRG3, ADGRL1, ADM2, ADO, AFF1, AFF2, AGAP1, AGO2, AGO3, AGPAT2, AGPAT3, AGTPBP1, AHCY, AHDC1, AHNAK, AIRIM, AKAP1, AKAP12, AKIRIN2, AKR1B1, AKT1, AKT1S1, AKT2, AKT3, ALDH1A2, ALDH9A1, ALKBH5, ALS2, AMD1, AMOTL2, ANG, ANGEL2, ANK1, ANK3, ANKH, ANKRD11, ANKRD13A, ANKRD17, ANKRD33B, ANKRD45, ANKRD6, ANKRD9, ANKS1A, ANP32B, AP1B1, AP1G1, AP1M1, AP2A2, AP3D1, AP3M2, APEH, APOBEC3F, APPL1, AQP3, AR, ARAP1, AREG, AREL1, ARF1, ARFGEF3, ARHGAP19, ARHGAP29, ARHGAP31, ARHGAP39, ARHGDIA, ARHGDIB, ARHGEF10, ARHGEF18, ARHGEF2, ARHGEF26, ARHGEF6, ARID3A, ARID4B, ARL10, ARL4C, ARMC7, ARSA, ASB16, ASB6, ASF1B, ASH1L, ASPNAT, ASXL1, ATAD3C, ATG10, ATG2A, ATL2, ATL3, ATOH8, ATP11A, ATP13A3, ATP1A1, ATP2A2, ATP6V1B2, ATP6V1F, ATRNL1, ATXN1, ATXN1L, ATXN2L, ATXN7L3, ATXN7L3B, AXIN1, AXIN2, AXL, B3GALNT2, B3GALT5, B3GNT5, B4GALT3, BACE2, BAG2, BAG6, BAIAP2L1, BAMBI, BARHL1, BARX1, BASP1, BAZ2A, BBX, BCAR1, BCL10, BCL2, BCL2L11, BCL7B, BCL9L, BCOR, BCR, BEND6, BICD1, BICD2, BICRA, BICRAL, BLMH, BLTP2, BMP3, BMP7, BMPR2, BRAP, BRD3, BRSK2, BSDC1, BTBD3, BTBD9, BTNL9, C10orf95, C14orf180, C1QTNF3, C1QTNF6, C1RL, C1orf198, C21orf58, C2CD2, C3orf62, C4orf50, C6orf132, C6orf47, C6orf62, C8orf33, CAB39, CAB39L, CACFD1, CACNA1A, CACNA1B, CACNB3, CACNG8, CADM1, CADM2, CADPS2, CALD1, CAMK1D, CAMK2N1, CAMKV, CAMSAP1, CAMTA1, CAND1, CAPN1, CAPN15, CAPZB, CARM1, CASC3, CASD1, CASP1, CASTOR2, CAV1, CBFA2T3, CBFB, CBS, CBX2, CBX6, CBX8, CCAR2, CCDC106, CCDC117, CCDC137, CCDC149, CCDC71L, CCDC80, CCDC85C, CCDC93, CCND1, CCNE1, CCNF, CCNY, CCR5, CCSER2, CD180, CD28, CD4, CD99, CDC23, CDC25A, CDC25B, CDCA4, CDCA5, CDH2, CDK12, CDK14, CDK16, CDK17, CDKN1A, CDKN2A, CDKN2D, CDON, CDR2L, CEBPA, CEBPB, CECR2, CELF1, CELF2, CELSR3, CEP128, CEP41, CEP89, CEP97, CERCAM, CERS4, CFL2, CFLAR, CFTR, CHCHD5, CHD4, CHD5, CHDH, CHERP, CHRNB1, CHST12, CIAO1, CIB2, CILP2, CKAP5, CKB, CLCN7, CLDN4, CLIC4, CLSTN1, CLTB, CLUH, CMBL, CMPK1, CMPK2, CMTM4, CMTR1, CNGA2, CNN2, CNNM3, CNNM4, CNOT2, CNOT4, COASY, COL19A1, COL1A1, COL22A1, COL5A1, COLEC12, COLGALT1, COMMD2, COPZ1, CORO1B, COX19, COX20, CPEB3, CPEB4, CPOX, CPSF6, CPT2, CRABP2, CRAMP1, CREBRF, CREBZF, CRISPLD2, CRK, CRLS1, CRYBG1, CRYBG3, CSK, CTC1, CTCF, CTDP1, CTDSP1, CTDSP2, CTIF, CTNNA1, CTNNB1, CTNND1, CTPS2, CTRC, CTSB, CTTN, CTU1, CUL3, CUL4A, CUL5, CXXC5, CYB5B, CYB5R3, CYBB, CYFIP1, CYGB, CYP11A1, CYP1A1, CYP2C19, CYP4V2, CYTH1, CYTH2, D2HGDH, DACT2, DAGLB, DAPK1, DAZAP1, DBF4B, DBN1, DBT, DCBLD2, DDAH1, DDN, DDR2, DDX11, DDX17, DDX3X, DDX54, DEAF1, DEGS1, DENND1A, DENND4B, DEPDC1, DFFA, DGKD, DGKE, DGKZ, DHODH, DHTKD1, DHX37, DICER1, DIDO1, DIS3L, DIXDC1, DKK3, DLG5, DLST, DLX1, DMRT2, DNAJA3, DNAJB5, DNAJB9, DNAJC10, DNAJC21, DNAJC3, DNAJC5, DNASE2, DNPEP, DOCK3, DOCK4, DOT1L, DPF1, DPH1, DPP8, DPY19L1, DSP, DST, DSTYK, DUSP14, DUSP16, DUSP18, DUSP2, DUSP4, DUSP6, DUSP7, DUSP8, DVL1, DYRK1A, DYRK1B, DYRK2, DZIP1L, E2F1, E2F2, E2F5, EAF1, ECEL1, EEFSEC, EFCAB14, EFHD1, EFHD2, EFNA5, EFNB1, EFS, EGLN1, EHD1, EHMT2, EIF2AK3, EIF4B, EIF4EBP2, EIF4G1, EIF4G2, EIF5AL1, EIPR1, ELAVL1, ELAVL3, ELF4, ELFN2, ELK1, ELK4, ELL, ELOVL5, EMB, EMC1, EMC6, EMCN, EMILIN3, EML1, EML6, EMSY, EN2, ENC1, ENDOD1, ENO4, ENTPD6, ENTPD7, ENTREP1, EOGT, EPAS1, EPB41, EPB41L1, EPB41L4B, EPHX2, EPOP, EPS15L1, EPS8L2, ERBB2, ERBB4, ERBIN, ERC1, ERCC4, ERF, ERFE, ERGIC1, ERMAP, ERN1, ERO1A, ERP44, ESR1, ESS2, ESYT1, ESYT2, ETNK1, ETS2, ETV3, EXT2, EXTL3, F2R, F2RL2, F3, F8A2, F8A3, FAAP20, FADS6, FAM107B, FAM110A, FAM110C, FAM114A1, FAM117B, FAM161B, FAM171A2, FAM193A, FAM199X, FAM204A, FAM221B, FAM222B, FAM241A, FAM8A1, FANCA, FARSB, FAT3, FBN1, FBN2, FBRS, FBXL13, FBXL16, FBXL18, FBXL19, FBXO25, FBXO31, FBXO9, FFAR4, FGF11, FGFBP3, FGFR1, FHDC1, FJX1, FKBP1B, FKRP, FLI1, FLNA, FLYWCH2, FNBP1, FOS, FOSL1, FOXA1, FOXC1, FOXD1, FOXE1, FOXG1, FOXJ2, FOXK1, FOXK2, FOXN3, FOXP4, FOXQ1, FOXRED2, FPGS, FRAT1, FRAT2, FRK, FRMD4A, FRMD8, FRRS1L, FRY, FRZB, FSCN1, FSTL4, FUT4, FXN, FZD1, FZD2, FZD7, FZR1, G3BP2, GABPB1, GAGE1, GAK, GALNT10, GALNT17, GALNT6, GAN, GANAB, GAREM2, GAS1, GATA4, GATA6, GATAD2A, GATAD2B, GATB, GBF1, GCH1, GDE1, GDPD5, GDPGP1, GET4, GFOD1, GFPT2, GFRA1, GIGYF1, GINM1, GIPC1, GJB2, GJD3, GLUD1, GLUD2, GLUL, GMDS, GMNN, GNAI2, GNAL, GNAS, GNB2, GNL1, GNPDA1, GNS, GOLGA7, GOLPH3, GOT1, GP5, GPAT4, GPN2, GPR155, GPR157, GPR158, GPR161, GPR37, GPRC5C, GRB2, GRID2IP, GRIK4, GRIN2A, GRINA, GRK2, GRSF1, GSE1, GSK3A, GSPT1, GUCY1A2, GXYLT2, GYG1, HAAO, HABP4, HACD2, HACE1, HACL2, HADH, HAS3, HAUS5, HCN3, HCN4, HDAC1, HDAC11, HDGF, HDHD5, HDLBP, HEATR6, HES6, HEXA, HGS, HHAT, HIC2, HIF1AN, HIP1, HIPK1, HIPK2, HIPK3, HIVEP2, HIVEP3, HJURP, HM13, HMGA1, HMGA2, HMGB1, HMGN1, HNF4A, HNRNPAB, HNRNPF, HNRNPH1, HNRNPL, HNRNPM, HNRNPU, HNRNPUL1, HOOK1, HOXA10, HOXA11, HOXB3, HOXB8, HOXB9, HOXC11, HP1BP3, HRNR, HS3ST3B1, HSPH1, HUWE1, ID1, IER5, IFFO2, IFT140, IFT54, IGDCC3, IGDCC4, IGF1R, IGF2, IGF2BP1, IGF2BP2, IGF2R, IGSF8, IGSF9B, IKBKG, IMMP2L, IMPDH1, INAFM1, INO80D, INO80E, INPP4A, INPP5F, INSIG1, INTS1, INVS, IP6K1, IPMK, IPO4, IPO9, IRAK1, IRAK2, IRAK4, IREB2, IRF2BP1, IRF2BPL, IRGQ, IRS2, IRX4, ISLR2, ISOC2, ISY1-RAB43, ITGA11, ITGA3, ITGA6, ITGA9, ITGAV, ITGB8, ITPKA, ITPKC, ITPRIPL1, ITPRIPL2, ITSN2, IVD, IWS1, JADE2, JADE3, JARID2, JCAD, JMJD1C, JMY, JUND, KANK2, KANSL1, KAT6A, KATNAL1, KBTBD11, KBTBD12, KBTBD2, KCNB1, KCNC1, KCNC3, KCNH1, KCNH2, KCNJ12, KCNK3, KCNMB4, KCNS3, KCTD11, KCTD15, KDM5B, KDM6A, KDM6B, KDSR, KHDRBS3, KHNYN, KHSRP, KIAA0040, KIAA1210, KIAA1549, KIAA1671, KIDINS220, KIF13A, KIF1B, KIF1C, KIF21B, KIF24, KIF2C, KIF3B, KIF5C, KLC1, KLF4, KLHL15, KLHL21, KLHL22, KLHL25, KLHL36, KMT2A, KMT2D, KMT5A, KREMEN1, KSR2, KXD1, KY, KYAT1, L1CAM, LAIR1, LAMA4, LAMC1, LAPTM4B, LARGE2, LARP1, LARP1B, LARP4B, LARP6, LASP1, LCTL, LDB1, LDHD, LDLR, LEF1, LENG9, LETM1, LGSN, LHFPL3, LHFPL4, LIMA1, LIMK1, LIMS1, LIN9, LMAN2, LMBR1L, LMCD1, LMNB1, LMNB2, LMTK2, LNPEP, LONP2, LONRF2, LOXL2, LPCAT1, LPGAT1, LRIG1, LRP10, LRP3, LRP8, LRPAP1, LRRC28, LRRC55, LRRC58, LRRCC1, LRRFIP1, LRRFIP2, LRRK2, LSM4, LTBR, LYNX1, LYPLA1, LYPLA2, LZTR1, MAFK, MAGEA3, MAGI1, MAK, MALT1, MAN2A2, MAN2C1, MANEAL, MAP1B, MAP3K1, MAP3K11, MAP3K14, MAP3K3, MAP3K5, MAP3K7, MAP3K9, MAP4, MAP4K2, MAP6D1, MAP7D1, MAP7D3, MAPK14, MAPK7, MAPKAPK2, MAPKAPK5, MAPKBP1, MAPRE3, MAPT, MARK1, MARK2, MARVELD1, MAST3, MAU2, MAVS, MAX, MAZ, MB21D2, MBD3, MBD6, MBNL1, MBNL3, MCAM, MCL1, MCM3, MCM4, MCM8, MCM9, MCMBP, MCRS1, MECP2, MED13, MED15, MED17, MED22, MED28, MEF2D, MEGF8, MEPCE, METTL13, METTL8, MEX3D, MFN2, MFSD8, MGRN1, MIB1, MICA, MIDN, MIEF1, MIGA2, MINDY1, MIS12, MIXL1, MKI67, MKNK2, MLLT1, MLX, MLXIP, MMAB, MMP15, MMP2, MMS19, MNT, MOV10, MPHOSPH8, MPP2, MPST, MRAS, MRGBP, MRPL11, MRPL4, MRPL43, MRRF, MSRB3, MTMR4, MTOR, MTPN, MTR, MTSS1, MUC1, MUC20, MUC4, MYADM, MYBBP1A, MYBL1, MYCN, MYH11, MYH14, MYH9, MYLK, MYO18A, MYO1C, MYO1D, MYO5A, MYOCD, MYPN, MYRF, N4BP1, N4BP2, NAA10, NAA40, NAB1, NAB2, NACA, NACC1, NACC2, NAGA, NAIP, NANOS1, NBL1, NBPF11, NCALD, NCAPG, NCAPH, NCK2, NCKAP5L, NCOA2, NCOA6, NCS1, NDOR1, NDRG1, NDST1, NDUFA7, NECTIN1, NECTIN4, NEK9, NELFCD, NETO2, NEURL4, NEUROD2, NF1, NF2, NFAT5, NFATC1, NFATC2, NFE2L2, NFIX, NFKB1, NFKB2, NFKBID, NHS, NHSL1, NIN, NIPA1, NKAP, NKD1, NKIRAS2, NKRF, NKX2-3, NKX2-5, NKX3-1, NKX3-2, NLGN4X, NLRC5, NMD3, NME4, NMT1, NMU, NNT, NOB1, NOL3, NOL9, NOP9, NOSIP, NOTCH1, NOXO1, NPHP3, NPLOC4, NPNT, NPTX1, NPTXR, NR1D2, NR2C2, NR2F2, NR2F6, NR3C1, NR4A2, NR6A1, NRARP, NRBP1, NREP, NRG4, NRIP2, NRIP3, NSD1, NSD2, NSD3, NSDHL, NT5C2, NT5C3B, NT5E, NT5M, NTN1, NTSR1, NUCKS1, NUDT1, NUDT2, NUP210, NUP58, NUP62, NXPH4, ODC1, OGFOD1, OGFOD3, OGFRL1, ONECUT1, OPA1, OPHN1, ORAI2, ORC6, ORMDL3, OSBPL10, OSBPL5, OTUB1, OTUD1, OTUD3, OTUD4, OTUD7A, OTUD7B, OVOL1, PABPC1, PACS1, PACSIN1, PADI1, PAFAH1B1, PAFAH1B2, PAGR1, PAIP1, PAK4, PAK6, PALLD, PAM, PANK1, PAPLN, PAQR5, PASK, PAWR, PAX2, PCDH11Y, PCDH7, PCDHA2, PCGF3, PCGF5, PCOLCE2, PCSK4, PCYOX1, PCYT2, PDCD11, PDE2A, PDE3A, PDE4A, PDE4C, PDE4D, PDE4DIP, PDGFB, PDPR, PDXDC1, PDXK, PDZD4, PDZD8, PEBP1, PELP1, PER1, PEX26, PEX6, PGAM1, PGAM4, PGGHG, PGPEP1, PHACTR2, PHC2, PHF12, PHF13, PHF19, PHF3, PHLDA2, PHLDA3, PHLPP1, PHRF1, PHTF1, PI4K2A, PIAS4, PIEZO1, PIF1, PIGA, PIGG, PIGM, PIGS, PIGX, PIK3CD, PIM1, PIM3, PIN1, PIP4K2A, PIP4K2B, PIP4P1, PIP5K1C, PITPNA, PKHD1, PKM, PKMYT1, PKN1, PKN3, PKNOX1, PKP2, PLCE1, PLCG1, PLCL1, PLCXD1, PLEC, PLEKHA6, PLEKHG2, PLEKHG5, PLEKHM1, PLEKHM2, PLIN3, PLOD3, PLPBP, PLPP3, PLXDC2, PLXNA4, PLXND1, PMEPA1, PMF1, PNKD, PNMA2, PNMA3, PNMA8B, PNRC1, POC1A, PODXL, POFUT2, POFUT3, POFUT4, POLA2, POLE, POLL, POLR1D, POLR2A, POM121, POM121C, POMGNT1, POTEM, POU2F3, POU3F1, PPARA, PPARGC1B, PPIL2, PPIL4, PPIP5K1, PPM1F, PPM1M, PPP1CA, PPP1CC, PPP1R26, PPP2CA, PPP2R2D, PPP2R3B, PPP3R1, PPP4R3A, PRAP1, PRCC, PRDM1, PRDM2, PRDM4, PRICKLE4, PRKAR1A, PRKAR2A, PRKCA, PRKCB, PRKCH, PRNP, PROSER1, PROSER2, PROSER3, PROX2, PRPF31, PRPF4, PRPF40A, PRPF40B, PRPF8, PRPS1, PRR12, PRR15L, PRRC2A, PRRC2B, PRRT2, PRUNE2, PSMD11, PTCD1, PTCD3, PTGES3, PTGFRN, PTK6, PTK7, PTMA, PTP4A3, PTPA, PTPMT1, PTPN11, PTPN14, PTPN9, PTPRB, PTPRE, PTPRF, PTPRJ, PTPRK, PTPRT, PURG, PUS1, PVR, PXDN, PXK, PXMP4, PXN, PXYLP1, PYCR1, PYROXD1, QKI, QSER1, QSOX2, R3HDM4, RAB11B, RAB11FIP4, RAB14, RAB17, RAB32, RAB35, RAB43, RAB5B, RAB8A, RAD54L2, RADIL, RAE1, RAG1, RAI1, RALB, RAN, RAP1GAP, RAPGEF1, RAPH1, RARG, RASA4, RASEF, RASSF3, RASSF5, RAVER1, RB1CC1, RBCK1, RBL1, RBL2, RBM12, RBM12B, RBM15B, RBM20, RBM23, RBM3, RBM33, RBM43, RBM8A, RBPJ, RCAN1, RCC1, RCC2, RDH10, RDH13, RDM1, REEP4, REEP5, RELA, REPS1, REST, RETSAT, REXO1, RFC5, RFLNB, RFT1, RFXAP, RGMA, RGMB, RGP1, RGS6, RHCG, RHEB, RHOB, RHOBTB3, RHOC, RHOQ, RHOT2, RIC8A, RIMKLA, RIMS4, RNASE4, RNF111, RNF115, RNF126, RNF146, RNF149, RNF167, RNF19B, RNF213, RNF38, RNF40, RNF41, RNPEPL1, ROBO1, RORA, RPA1, RPAP2, RPH3AL, RPL13, RPL23A, RPL28, RPP25, RPS19, RPS6KA1, RRAGA, RRAGD, RRAS2, RRBP1, RREB1, RRP7A, RSBN1, RSF1, RTKN, RTN4, RTP4, RUFY3, RUMY1, RUNDC1, RUNX3, RUSC2, RWDD2A, S100A16, S100A7A, S100P, S1PR2, SACK1F, SACK1H, SALL3, SAMD12, SAMD4B, SAMD5, SAMHD1, SARS2, SASH1, SATB2, SAYSD1, SBF1, SBK1, SCAMP3, SCAMP4, SCARF1, SCD, SCMH1, SCN5A, SDF4, SEC16A, SEC22C, SEC24A, SEC31A, SELENON, SEMA3F, SEMA4C, SEMA4D, SEMA6B, SEMA6D, SEMA7A, SEPHS1, SERINC3, SERPINB1, SERPINH1, SET, SETD1A, SETD1B, SETD3, SETD4, SF1, SF3A1, SFMBT2, SFPQ, SFRP1, SGCD, SGSM1, SGSM2, SH2B3, SH3BP4, SH3BP5L, SH3GL1, SH3KBP1, SHANK3, SHE, SHISA5, SHISA6, SHMT1, SHOX2, SHROOM1, SIGLEC14, SIK1, SIPA1, SIRT1, SIVA1, SIX1, SKI, SLAIN2, SLC10A3, SLC11A2, SLC12A5, SLC12A7, SLC13A4, SLC16A10, SLC1A5, SLC22A12, SLC22A23, SLC23A1, SLC23A2, SLC24A2, SLC24A4, SLC25A3, SLC25A33, SLC25A34, SLC25A4, SLC25A44, SLC25A45, SLC25A46, SLC26A2, SLC2A14, SLC30A5, SLC35D1, SLC35D2, SLC35E2B, SLC35E4, SLC35F2, SLC35F3, SLC35F5, SLC35H1, SLC38A1, SLC38A7, SLC39A1, SLC39A10, SLC39A11, SLC39A8, SLC39A9, SLC41A2, SLC43A2, SLC46A1, SLC47A1, SLC48A1, SLC4A2, SLC5A3, SLC5A5, SLC67A2, SLC71A2, SLC75A1, SLC7A1, SLC7A5, SLC7A6, SLCO3A1, SLCO4C1, SLX4, SMAD2, SMAD3, SMAD5, SMARCC2, SMARCE1, SMCR8, SMG5, SMOC1, SMOX, SMU1, SNED1, SNRPD1, SNRPD3, SNTB2, SNTG1, SOCS7, SOD2, SON, SORBS3, SORCS2, SORT1, SOX2, SOX4, SOX9, SP140L, SP4, SP8, SPAG9, SPATA13, SPEN, SPN, SPNS1, SPOUT1, SPPL2A, SPRED3, SPRTN, SPRY4, SPTAN1, SPTBN2, SQSTM1, SRARP, SRC, SRCAP, SRCIN1, SREBF1, SREBF2, SRM, SRRM2, SRSF2, SSBP2, SSBP4, SSX2IP, ST3GAL2, STAG2, STARD7, STAT1, STOML1, STOX2, STRIP1, STX16, STX1A, STX3, STX6, STX7, STYK1, SUGT1, SUN1, SUPT5H, SURF4, SUSD5, SYK, SYNE2, SYNGR1, SYNGR2, SYNM, SYNPO2L, SYPL1, SYT1, SYT13, SYT17, SZT2, TACC3, TAF1D, TAL1, TANGO6, TAOK3, TAPBP, TARDBP, TBC1D1, TBC1D31, TBL1X, TBX1, TBX2, TCF4, TCF7, TCN2, TCOF1, TDRKH, TEAD3, TECPR1, TECR, TENM4, TERT, TET3, TFAM, TFAP4, TFCP2L1, TGFB1, TGFBI, TGFBR1, TGFBR2, TGFBR3, TGIF2, TGM2, THAP6, THAP7, THBD, THBS1, THEM6, THOP1, THRA, THSD4, THSD7A, TIAL1, TIAM1, TICRR, TIGAR, TIMCC, TIMELESS, TIMM10, TIMM29, TIMM50, TIMP1, TIRAP, TJAP1, TJP2, TLE3, TLE4, TLN1, TLR6, TM6SF1, TMC3, TMC8, TMEM106A, TMEM120B, TMEM127, TMEM14C, TMEM164, TMEM169, TMEM170A, TMEM170B, TMEM184B, TMEM200C, TMEM216, TMEM231, TMEM242, TMEM245, TMEM65, TMEM91, TMEM94, TMEM98, TMOD2, TMPO, TMTC1, TMTC2, TNFAIP1, TNFRSF10B, TNFRSF11A, TNFRSF1A, TNFRSF1B, TNFRSF21, TNFSF12, TNFSF13, TNFSF13B, TNFSF14, TNIP2, TNPO2, TNPO3, TNRC18, TNRC6C, TOB2, TOMM40, TOMM40L, TONSL, TOR1AIP1, TOR4A, TP53INP1, TP73, TPBG, TPCN2, TPM1, TPPP, TRAF3, TRAF5, TRAPPC10, TRAPPC2B, TREM2, TRIM28, TRIM35, TRIM37, TRIM66, TRIM67, TRIM68, TRIM72, TRMT2A, TROAP, TRPC3, TRPC4AP, TRPM7, TRPV1, TRPV2, TRRAP, TSC2, TSC22D3, TSKU, TSLIG2, TSN, TSPAN14, TSPAN3, TSR1, TTC28, TTC38, TTC9, TTF2, TTYH2, TUB, TUBA1B, TUBB3, TUBGCP3, TXN2, TXNRD1, TYMS, UBA52, UBALD2, UBAP2L, UBASH3B, UBE2C, UBE2D2, UBE2D3, UBE2H, UBE2I, UBE2O, UBE2S, UBE2V2, UBE2Z, UBE3B, UBE3C, UBFD1, UBIAD1, UBN2, UBP1, UBQLN2, UBR4, UBR7, UBTF, UCK2, UGGT1, UHRF1, ULK1, ULK2, UNC5B, UNK, UPP1, UQCRB, UQCRC2, URB1, USP1, USP13, USP14, USP2, USP32, USP36, USP42, USP6NL, UST, UTRN, UVRAG, VAMP2, VAMP3, VANGL1, VASH2, VASN, VAV2, VDAC1, VEGFA, VEGFB, VGF, VGLL3, VGLL4, VHLL, VOPP1, VPS37B, VPS37D, VPS4A, WAPL, WBP11, WBP1L, WBP2, WDR33, WDR45B, WDR59, WDR82, WDR83OS, WEE1, WHAMM, WIPF2, WIPF3, WIZ, WNK1, WNK2, WNT1, WNT3, WNT7B, WT1, WTAP, WWC2, WWC3, XIAP, XK, XKR4, XKR7, YBX1, YES1, YIPF2, YME1L1, YTHDF1, YWHAQ, YWHAZ, ZAP70, ZBED3, ZBTB10, ZBTB16, ZBTB20, ZBTB34, ZBTB4, ZBTB43, ZBTB46, ZBTB5, ZBTB7A, ZBTB7B, ZC3H12C, ZC3H12D, ZC3H4, ZC3H7B, ZCCHC14, ZCCHC2, ZCCHC24, ZCCHC3, ZDHHC2, ZDHHC23, ZDHHC24, ZEB1, ZFAND4, ZFAND5, ZFHX3, ZFP14, ZFP30, ZFP36L1, ZFP36L2, ZFP91, ZFYVE21, ZFYVE26, ZFYVE27, ZFYVE28, ZFYVE9, ZIC4, ZIK1, ZKSCAN2, ZMIZ2, ZMYND11, ZNF107, ZNF155, ZNF174, ZNF200, ZNF212, ZNF215, ZNF24, ZNF264, ZNF276, ZNF282, ZNF285, ZNF318, ZNF319, ZNF346, ZNF383, ZNF384, ZNF385A, ZNF426, ZNF429, ZNF436, ZNF439, ZNF445, ZNF449, ZNF471, ZNF48, ZNF512B, ZNF516, ZNF551, ZNF557, ZNF578, ZNF584, ZNF598, ZNF607, ZNF618, ZNF701, ZNF703, ZNF704, ZNF711, ZNF76, ZNF772, ZNF776, ZNF787, ZNF800, ZNF831, ZNFX1, ZNRF3, ZSCAN25, ZSWIM5, ZXDA, ZXDC, ZYX

Column: 13258_2025_1664_MOESM3_ESM.xlsx-Sheet2-Table_S2_GO_KEGG_REACTOME_and_HALLMARK_pathway_annotations_for_26_overlapping_genes
Genes (25): ATOH8, B3GALT5, CALD1, CTSB, CYP1A1, F2RL2, FFAR4, FLI1, ID1, INSIG1, LONRF2, LRP8, MICA, MUC1, NR4A2, PDGFB, PNMA2, PRDM1, RCC2, SCD, SHMT1, SLC25A45, SLCO4C1, WNT7B, ZNF704
